Gene lists read by software from the paper's tables and supplementary files (Rummagene). Names were converted to human gene symbols, whatever the organism studied; row order is not kept.

Genes (25): ACTB, ACTC1, ANKRD1, CKM, CRYAB, CSRP3, EIF1B, FRMD5, GADD45G, HS6ST3, HSPB1, JUN, LMOD2, MB, MYH7, MYL12A, MYL2, PDK4, PLN, SLC25A4, TCAP, TNNC1, TNNI3, TXNIP, UBC
Column: 41586_2024_7806_MOESM5_ESM.xlsx-3_1_Human_BZ_Score-gene

Genes (365): ABCA1, ABCC3, ABL2, ABR, ACADVL, ACSL1, ACSL4, ACTN1, ACTN4, ADAM12, ADAM17, ADAM8, ADAM9, ADCY3, ADGRE2, AFMID, AGAP3, AGO2, AGPAT4, AHNAK, AKAP12, AKNA, ALCAM, ANGPTL4, ANKLE2, ANKRD11, ANKRD28, ANKRD36C, ANPEP, ANXA2, APBB2, AQP9, ARAP1, AREG, ARHGAP10, ARID5B, ARMC9, ARRDC3, ASPH, ATF3, ATP13A3, ATP1B3, BASP1, BDP1, BHLHE40, BICC1, C5AR1, C5AR2, CALD1, CCDC88A, CCNL2, CD109, CD36, CD44, CD83, CDH11, CDK14, CELSR1, CEP170, CHD2, CLIP4, CLMP, CLPTM1L, COL12A1, COL1A1, COL1A2, COL3A1, COL4A1, COL4A2, COL5A1, COL5A2, COL6A3, CORO1C, CRISPLD2, CSTB, CTSB, CTSD, CTSL, CUX1, CXCL2, CXCL3, CYFIP1, CYP27A1, DDX21, DDX60L, DENND4C, DHX34, DMXL2, DNMT1, DOCK10, DOCK3, DOP1B, DOT1L, DPP7, DUSP1, DYNC1H1, DYNLT2B, DYSF, EBF1, EBF2, EIF2AK3, EIF3A, EIF4E, EIF4G2, ELL2, EML4, ERGIC1, ERO1A, ERRFI1, ESYT2, FABP5, FAM107B, FAM20C, FBN1, FGR, FLNA, FLNB, FLRT2, FLT1, FMNL2, FN1, FNDC3B, FNIP2, FOS, FOSB, FOSL2, FTH1, FYN, GABARAPL1, GGA1, GK, GLIPR2, GLUL, GNA12, GNA13, GPC6, GPCPD1, GPNMB, GRB10, GTF2IRD1, GTPBP2, HIF1A, HIPK2, HK2, HMOX1, HNRNPU, HPCAL1, HS3ST2, ID2, IFI30, IFITM10, IGF2BP2, IGF2R, IL1R1, IL6R, IRAK1, IRAK2, ITGAV, ITGAX, ITGB1, ITGB3, ITGB8, ITPKB, ITPR1, JAKMIP2, JARID2, KALRN, KCNAB2, KCNMA1, KCP, KCTD20, KDM4B, KDM6B, KIF1B, KIF26B, KLHL6, KMO, LAMB1, LAMP1, LAPTM5, LDB2, LDLRAD3, LENG8, LIMS1, LITAF, LMNA, LMTK1, LONRF3, LPCAT1, LPL, LRRFIP1, LSP1, MACF1, MAMLD1, MAN2C1, MAP4K3, MAT2A, MDM2, ME2, MFSD12, MICAL1, MITF, MMP19, MROH1, MYH9, MYO10, MYO1B, MYO1E, MYO9B, MYOF, NABP1, NAMPT, NAV1, NCAM2, NDRG1, NDST1, NEDD9, NFKBIA, NFKBID, NPC1, NPIPB5, NR1H3, NR4A1, NR4A2, NR4A3, OLR1, P2RX4, P2RX7, PABPC4, PALM2AKAP2, PAPPA, PARVG, PC, PCOLCE2, PCSK6, PDE4A, PDE8A, PDGFRA, PER1, PFKFB3, PFKP, PHC2, PHLDA1, PIK3CB, PITPNC1, PLA2G5, PLA2G7, PLAUR, PLBD2, PLCB1, PLCG2, PLIN2, PLPP1, PLXNC1, POR, POSTN, PPARG, PRRC2C, PSAP, PTK2B, PTPN1, RAB11FIP1, RAB7B, RABGEF1, RAI14, RALA, RANBP2, RAPGEF1, RASA3, RASGEF1B, RASGRP3, RBM25, RFX2, RGCC, RGS1, RGS2, RILPL2, RIPK2, RNF145, ROR2, RORA, SAMSN1, SAT1, SDC2, SDS, SEMA3C, SEMA4A, SEPTIN9, SERPINE1, SF3B2, SGK1, SH3BP5, SHB, SLC11A1, SLC16A10, SLC16A6, SLC19A2, SLC20A1, SLC22A15, SLC26A11, SLC2A3, SLC38A2, SLC39A11, SLC39A8, SLC43A2, SLC4A8, SLC6A6, SLC8B1, SNTB1, SOAT1, SORT1, SPAG9, SPP1, SPSB1, SPTAN1, SREK1, SRRM2, SSH1, ST14, ST18, STK10, STOX2, STX4, SYAP1, SYNE1, SYTL3, TBC1D2, TBC1D8, TCF25, TCIRG1, TDP2, TFPI, TFRC, THBS2, TM4SF19, TMEM44, TMEM51, TOM1, TP53BP2, TPM4, TPRG1, TPST1, TRERF1, TRIO, TTC39B, TUBGCP2, TYMP, UBA6, UBASH3B, UPP1, USP36, VAC14, VCL, VEGFA, VIM, WDR45B, WIPI1, WWTR1, ZC3H13, ZEB1, ZFAND5, ZFP36L2, ZFYVE28, ZNF331, ZNF804A
Column: 41586_2024_7806_MOESM5_ESM.xlsx-3_2_Human_IZ_Score-gene

Genes (10): CXCL10, IFI44, IFI44L, IFIT1, IFIT2, IFIT3, ISG15, MX1, MX2, RSAD2
Column: 41586_2024_7806_MOESM5_ESM.xlsx-3_3_Human_ISG_Score-gene

Genes (1430): A2M, ABAT, ABCA6, ABCC5, ABT1, ABTB3, ACACA, ACADL, ACER2, ACER3, ACIN1, ACKR1, ACKR3, ACKR5, ACO2, ACP6, ACRBP, ACTA1, ACTA2, ACTC1, ACTG2, ACTMAP, ACTR3C, ACVR1B, ACVR2B, ADAM12, ADAMTS2, ADAMTSL1, ADAP2, ADCY2, ADGRE2, ADGRF3, ADGRG3, ADGRL2, ADH1A, ADH1B, ADIPOQ, ADM5, ADRA2C, ADRB3, ADSL, ADSS2, AGAP1, AHSP, AIPL1, AKAP13, AKAP14, AKAP17A, AKAP5, AKR1B10, ALAS2, ALDH1L2, ALDH7A1, ALG13, ALOX5, ALS2CL, AMFR, AMOT, ANGPTL7, ANKRA2, ANKRD1, ANKRD16, ANKRD24, ANKRD26, ANKRD33B, ANKRD34A, ANKRD36C, ANKRD40, ANO10, ANO5, ANP32E, APBB1IP, APEX2, APIP, APOBEC2, APOBEC3G, APOD, APOL1, APOOL, AQP10, AQP11, ARHGAP10, ARHGAP19, ARHGAP32, ARHGEF16, ARHGEF39, ARID1B, ARL13B, ARL2, ARL5B, ARL6IP6, ARL8A, ARMC9, ARMCX5, ARMH1, ARPC2, ART5, ASAH2B, ASB3, ASB4, ASB6, ASH1L, ASIC1, ASPHD2, ASPN, ATG9B, ATL1, ATMIN, ATOSA, ATP11B, ATP5PD, ATP6V0A1, ATP8A1, ATP8B3, AZU1, B3GALNT1, B4GAT1, BACE1, BACH2, BATF, BBOF1, BBOX1, BBS10, BCAT1, BCL11B, BCL2A1, BCORL1, BDKRB1, BDKRB2, BDP1, BEAN1, BEND3, BHMT2, BIRC5, BIRC6, BLOC1S2, BMP7, BMP8B, BMS1, BORCS5, BPI, BRAT1, BRCA1, BRI3BP, BRSK1, BSN, BTBD10, BTBD3, BTBD6, BTBD7, BZW2, C17orf113, C1QA, C1QB, C1QC, C1QTNF9, C1orf105, C1orf162, C21orf91, C2CD4C, C2CD5, C3, C4B, C4orf54, C6orf163, C7, C9orf40, CA1, CA5A, CAB39, CABP1, CACNA1B, CALCR, CAMKMT, CAMLG, CAMSAP2, CAND2, CAPN3, CAPS, CARD16, CASP9, CASQ2, CAST, CATSPERG, CBARP, CC2D1A, CCAR1, CCDC112, CCDC122, CCDC146, CCDC158, CCDC18, CCDC24, CCDC38, CCDC7, CCL13, CCL17, CCL18, CCL2, CCL21, CCL22, CCL3L1, CCL4, CCL7, CCN1, CCN4, CCNA2, CCNK, CCSAP, CCSER1, CD163, CD177, CD19, CD1C, CD2, CD200, CD209, CD226, CD247, CD27, CD300E, CD300LB, CD70, CD74, CDC14B, CDC25B, CDC42SE1, CDH17, CDH4, CDKAL1, CEACAM6, CEBPE, CEBPG, CEBPZ, CELF1, CELF4, CEND1, CENPA, CEP128, CEP152, CETP, CFAP161, CFAP206, CFAP263, CFAP46, CFAP95, CFD, CFH, CH25H, CHD2, CHGB, CHIT1, CHML, CHMP4A, CHRDL1, CHRNA5, CHRNE, CHSY3, CIC, CIDEC, CIP2A, CIROZ, CKAP2, CKM, CKMT2, CLBA1, CLCN6, CLDN15, CLEC1B, CLGN, CLIC2, CLK3, CLMB, CMTM5, CMYA5, CNOT7, CNTLN, COASY, COCH, COL1A1, COL1A2, COL24A1, COL3A1, COL4A4, COL4A5, COL6A3, COLEC11, COMMD2, COMMD9, COMP, COX11, CPA3, CPLX1, CPLX3, CPNE4, CPNE8, CPT1C, CPVL, CR1, CREBRF, CRIPT, CSDE1, CSF2, CSF3, CSF3R, CSRP3, CSTB, CTNND2, CTSB, CTSS, CTSW, CUL4A, CUL4B, CUZD1, CX3CR1, CXCL10, CXCL11, CXCL6, CXCL9, CXXC4, CYBC1, CYBRD1, CYCS, CYP26B1, CYP2C18, CYP2E1, CYP2S1, CYP4B1, CYP4F11, CYP4F3, CYP4Z1, CYSRT1, DACH1, DACT1, DBF4B, DBR1, DBX2, DCAF13, DCAF4, DCK, DCN, DCTN5, DCUN1D1, DCUN1D4, DDTL, DDX21, DDX52, DDX60L, DEDD2, DEFA3, DEFA4, DENND2C, DENND4C, DEPTOR, DESI1, DFFA, DGAT2, DHX8, DIAPH1, DIP2A, DISP2, DNAAF11, DNAAF2, DNAAF3, DNAAF4, DNAH10, DNAH14, DNAI4, DNAI7, DNAJC1, DNAJC16, DNAJC5G, DNAJC7, DNAJC9, DOC2A, DOCK11, DOLPP1, DPF3, DPH6, DPM1, DPP9, DPYSL3, DROSHA, DSG1, DSP, DST, DTWD2, DUOX1, DUSP12, DUSP19, DUSP2, DYNC2H1, DYNC2LI1, DYNLT2B, DYRK1A, E2F8, EAF2, ECH1, ECM1, EDF1, EEIG2, EFCAB11, EFCAB5, EFEMP1, EFHC2, EFNB1, EGR1, EIF1AD, EIF3B, EIF4ENIF1, ELAC1, ELANE, ELAVL2, ELAVL3, ELOA, ELOB, EML1, EMP2, ENKUR, ENOX1, ENOX2, ENTREP1, EP300, EPHA5, EPRS1, ERBB4, ERBIN, EREG, ERFE, ERO1B, ERV3-1, ETFBKMT, ETV1, EXOC1, EXOC5, F11R, F13A1, F7, FAAH, FAAH2, FAAP24, FAF1, FAM120AOS, FAM124B, FAM151B, FAM163A, FAM167B, FAM220A, FAM227B, FAM50B, FANCC, FASLG, FASN, FASTKD4, FAXC, FBLN1, FBXL16, FBXO22, FBXO24, FBXO27, FBXO38, FCGBP, FCGR2A, FCGR3B, FCMR, FCN1, FCRL3, FCRL5, FGF10, FGF5, FGFR2, FHL1, FIBP, FIP1L1, FLNA, FLNC, FLT3, FLT3LG, FLVCR1, FLVCR2, FN1, FOS, FOXJ3, FOXO3B, FOXP1, FOXP2, FOXP3, FRA10AC1, FRAT2, FRMPD1, FSD1L, FSD2, FSIP2, FTSJ1, FZD10, G3BP1, GABRR2, GAL3ST4, GALNT13, GALNT5, GANC, GAP43, GATA3, GBP7, GCC2, GCNA, GDF10, GDPD5, GEM, GEMIN2, GEN1, GGN, GIMAP1, GIPC1, GJA3, GLB1L, GLIS1, GLYR1, GMDS, GMNC, GNAI3, GNE, GNG8, GOLGA3, GOLGA8O, GOT2, GP9, GPA33, GPAM, GPC4, GPD1, GPER1, GPLD1, GPM6B, GPR132, GPR135, GPR22, GPRASP2, GPRC5C, GPT, GPX2, GRAP, GRB7, GRIA1, GSN, GSR, GSTO2, GTF3C6, GUCA1C, GVQW3, GYPC, GZMB, H2AC16, H2AC8, H2BC21, HACL1, HADHB, HASPIN, HAUS6, HBA1, HBA2, HBB, HBD, HBG1, HBG2, HBM, HBQ1, HBZ, HELZ, HEMGN, HENMT1, HEPACAM, HES4, HFE, HIGD1A, HLA-DMA, HLA-DQB2, HMGCR, HMGCS2, HMGXB3, HMOX2, HNRNPA1, HNRNPC, HNRNPD, HNRNPUL1, HOOK1, HOXA4, HOXD1, HPCAL4, HPGD, HPS1, HS3ST1, HSBP1L1, HSD17B3, HSPA4, HSPB7, HYAL1, HYKK, ICA1, IDE, IDH2, IFI30, IFI44L, IFI6, IFIH1, IFIT1, IFIT1B, IFIT3, IFT70A, IGBP1, IGDCC4, IGF1, IGF2BP3, IGFBP1, IGFBP5, IGSF21, IGSF6, IHO1, IKBKE, IKZF2, IL15, IL17RD, IL1B, IL1R2, IL1RAP, IL1RN, IL7, IMMP2L, IMPACT, IMPDH1, IMPG2, ING2, INPP4B, IP6K2, IQUB, IRAG2, IRAK1BP1, IRS1, IRS2, ISG15, ISYNA1, ITCH, ITGA2, ITGA9, ITGB8, ITIH5, ITPRIPL1, ITSN2, JAK2, JCHAIN, JPT1, JUND, KANK2, KANK3, KANSL1L, KANSL2, KANTR, KBTBD6, KBTBD8, KCNH8, KCNJ15, KCNN3, KCNRG, KCTD12, KDELR3, KDR, KEL, KHDC1, KIAA0586, KIAA1755, KIAA2013, KICS2, KIF11, KIF15, KIF16B, KIF22, KIF5A, KIF7, KIR2DL3, KIRREL3, KLHL11, KLHL15, KLHL29, KLHL6, KLKB1, KLRF1, KMT5A, KNTC1, KPNA2, KTI12, L3MBTL3, LACC1, LACTB2, LAG3, LAMTOR5, LAS1L, LAT, LCLAT1, LCN2, LEAP2, LEPR, LGR5, LHFPL1, LILRA1, LILRA4, LIN54, LIN9, LIPA, LMAN1L, LMAN2L, LMCD1, LMTK2, LNX2, LONP2, LRCH1, LRCH3, LRIF1, LRP12, LRPPRC, LRRC15, LRRC37A3, LRRC4, LRRC58, LRRC61, LRRC8C, LTF, LUM, LVRN, LXN, LYPLA1, LYVE1, LYZ, MAD2L1BP, MAFB, MAGEE1, MAGI2, MAGIX, MAN2A1, MAN2B2, MANBAL, MAP3K2, MAP3K9, MAP6D1, MAP7D2, MAPDA, MAPRE3, MARCHF1, MARCHF11, MARF1, MBTD1, MCAT, MCF2L, MCM10, MCM6, MCTP2, MCUR1, MDH2, MED17, MED24, MED26, MED8, MEI4, MELTF, MEMO1, METTL26, MEX3D, MFSD8, MGAT4A, MGAT5B, MGME1, MGP, MIMS2, MINAR2, MKKS, MKLN1, MMP12, MMP2, MMP8, MMP9, MMRN1, MORN4, MPIG6B, MPO, MRC1, MRPL1, MRPL34, MRPS16, MRPS2, MRPS26, MRPS28, MRTFB, MSL1, MT1A, MT1X, MTA2, MTA3, MTF2, MTHFR, MTMR1, MTRF1, MTUS1, MUSTN1, MX1, MYH11, MYH15, MYH7, MYO15B, MZB1, NABP2, NAIP, NANP, NAT1, NAT14, NBL1, NBPF15, NCKIPSD, NDE1, NDNF, NDUFA5, NDUFB5, NECTIN4, NEIL2, NEIL3, NEK9, NETO1, NEUROD1, NFE2, NFKBIL1, NFKBIZ, NFYB, NHLRC2, NID1, NIM1K, NINJ2, NIPAL2, NKAP, NLGN4X, NMRK1, NOLC1, NOTUM, NPEPL1, NPIPA1, NPIPB4, NPIPB5, NPPB, NR1H2, NRP1, NRXN2, NSL1, NT5C3A, NT5DC1, NTF3, NUB1, NUBPL, NUDCD1, NUDT16L1, NUMA1, NUP37, NUP50, NUP98, ODAD2, ODC1, OFD1, OIP5, OLFM4, ONECUT3, OPTN, OR11G2, OR2B11, OR52K1, ORM2, OS9, OSGIN2, OSM, OTUD7A, OTULIN, OXTR, P2RX3, P2RX5, P2RY1, P2RY10, P2RY12, P2RY6, P3H2, P4HA1, P4HA3, PABIR2, PABPC1, PAM, PANX1, PAQR6, PARD3B, PARD6G, PARP14, PAWR, PCARE, PCDH17, PCDH20, PCDHA4, PCDHB13, PCDHB7, PCDHGA4, PCDHGA5, PCDHGA6, PCDHGA7, PCDHGB2, PCDHGB6, PCED1A, PCF11, PCMTD1, PCNX4, PCSK6, PDGFD, PDK4, PEAK1, PEBP1, PEX13, PF4, PGLYRP1, PHACTR1, PHF20L1, PHLPP1, PHYHIP, PI15, PIAS1, PIGL, PIK3C2A, PIKFYVE, PIP5K1B, PKD1, PKM, PKMYT1, PLA2G2A, PLA2G6, PLCD3, PLCXD1, PLCZ1, PLD1, PLEK2, PLEKHD1, PLEKHF2, PLEKHG4, PLEKHH1, PLLP, PLP1, PLTP, PLXNB3, PLXND1, PMAIP1, PMF1, POLQ, POLR2M, POLR3G, POP1, POSTN, PPBP, PPM1J, PPP1CB, PPP1R17, PPP1R27, PPP2R1B, PPP2R5E, PPP5C, PRCP, PRDM15, PRDX5, PRELP, PRG4, PRH1, PRICKLE2, PRKCD, PRKD2, PRKN, PRLR, PRMT3, PRPH2, PRR11, PRR13, PRSS35, PRSS53, PRTN3, PRX, PSMD13, PSMD9, PSME3IP1, PSPC1, PSPN, PSTK, PTBP3, PTCRA, PTGDR, PTGDR2, PTGIR, PTPN20, PTPRR, PTPRT, PTX3, PUS1, PUS7, PUSL1, PYCR1, PYHIN1, QNG1, QPCT, QTMAN, RAB2A, RAB30, RAB31, RAB34, RAB38, RAB39B, RAB3IP, RAB40C, RABEP1, RAC3, RAI14, RAN, RANBP6, RAP1GDS1, RAPGEF2, RAPH1, RARRES1, RASEF, RASSF4, RB1, RBL2, RBM20, RBM22, RBM24, RBM27, RCAN3, RCBTB1, RCBTB2, RCOR1, REEP2, RELL2, RELN, RGR, RGS14, RGS19, RGS7BP, RGS9, RHBDL3, RIGI, RIMKLA, RIMS1, RIPPLY2, RITA1, RLIM, RLN3, RNASE1, RND1, RND3, RNF130, RNF144B, RNF150, RNF207, RNF215, RNF217, RNF43, RNPC3, ROBO4, ROCK1, RPAP3, RPL26, RPL28, RPL39L, RPL9, RPP38, RPS29, RPS4Y1, RPS6KA5, RPS6KA6, RRAGD, RRM1, RRN3, RRP12, RSAD2, RYR2, S100A12, S100A8, S100A9, S100P, S1PR4, SAA1, SACK1F, SACS, SAMD12, SCD, SCGN, SCN1A, SCRN1, SCRN3, SDF2, SDK1, SEC14L4, SEC23A, SEMA3A, SEMA4G, SEMA7A, SENP2, SENP6, SENP8, SEPTIN3, SEPTIN6, SERP2, SERPINB1, SERPINB10, SERPINB9, SERPINE1, SERPINE2, SERTAD4, SF3B3, SF3B6, SGTA, SH2B2, SHC4, SHISAL1, SIKE1, SKA1, SKA3, SKAP2, SKI, SLAMF6, SLAMF7, SLBP, SLC11A1, SLC13A3, SLC13A5, SLC16A12, SLC16A6, SLC17A5, SLC22A23, SLC24A4, SLC25A19, SLC25A25, SLC26A4, SLC26A8, SLC26A9, SLC2A1, SLC2A11, SLC2A4RG, SLC30A1, SLC30A6, SLC35A3, SLC35D1, SLC35E4, SLC39A5, SLC5A10, SLC71A1, SLC8A1, SLC9A5, SLCO4A1, SMC2, SMC3, SMIM1, SMIM10L2B, SMIM20, SMIM5, SMIM7, SMKR1, SMS, SMYD2, SMYD3, SNRNP200, SNRNP35, SNRNP40, SNRPD2, SNX2, SNX27, SNX6, SOD1, SORBS1, SORCS2, SOX6, SP2, SPAG1, SPATA2L, SPDYA, SPEF2, SPHKAP, SPINT2, SPMIP1, SPP1, SPRED1, SRBD1, ST18, ST6GALNAC5, ST8SIA2, ST8SIA5, STAC, STAU2, STK17B, STK32B, STMN1, STRAP, STRN, STX18, STX19, STX3, SULT1B1, SUSD1, SWSAP1, SWT1, SYN3, SYNGR3, SYNJ2, SYT15, SYTL2, TACC2, TAF1A, TAF5, TAFA1, TAGLN, TAMALIN, TAS2R13, TASL, TATDN2, TBC1D10A, TBX15, TBX21, TC2N, TCEAL8, TCP10L, TDRD1, TEDC1, TEKT3, TENT5C, TEX14, TEX29, TFF3, TGFA, THAP1, THBS1, THBS4, THEMIS, THRB, THRSP, TICAM2, TIE1, TIGAR, TIGD4, TIGD7, TIMP1, TIPIN, TLCD3A, TLE1, TLN1, TLR2, TM2D2, TMC7, TMCC2, TMED8, TMEM101, TMEM11, TMEM135, TMEM14B, TMEM164, TMEM232, TMEM273, TMEM33, TMEM40, TMEM60, TMEM65, TMEM86A, TMUB1, TNC, TNFRSF12A, TNFRSF19, TNFSF13B, TNFSF4, TNIK, TNRC6A, TNS3, TOE1, TOGARAM2, TP63, TPM2, TPM3, TPPP, TPRG1, TPRKB, TPSB2, TPX2, TRADD, TRAF1, TRAIP, TRDN, TRIM32, TRIM36, TRIM58, TRIM59, TRIM72, TRIP4, TRIQK, TRMO, TRPM3, TRPM6, TSC1, TSG101, TSLP, TSPAN1, TSPAN14, TTC16, TTC17, TTC19, TTC34, TTC9B, TTF2, TTLL11, TTLL7, TTN, TTPAL, TUBA1B, TUBAL3, TUBB1, TUBB2B, TUBGCP6, TVP23A, TXNDC9, UBE2W, UBE3D, UBE4A, UBQLN4, UBR7, UBXN2A, UFD1, UFSP2, URB2, URGCP, USH2A, USP15, USP21, USP40, USP44, USP48, USPL1, UTP25, UVSSA, VAPA, VAV3, VCX3A, VGLL3, VIP, VMA21, VPREB3, VPS26B, VPS4A, VSIG4, VWA5B1, WDFY2, WDPCP, WDR19, WDR45, WDR59, WEE2, WIZ, WNT2, WWC3, WWOX, XAF1, XIRP1, XIRP2, XPA, YPEL4, ZBED3, ZBTB26, ZBTB33, ZBTB37, ZBTB41, ZC3H8, ZCCHC14, ZDHHC12, ZDHHC19, ZFP62, ZKSCAN2, ZMYM2, ZNF10, ZNF101, ZNF143, ZNF165, ZNF181, ZNF182, ZNF225, ZNF235, ZNF236, ZNF239, ZNF275, ZNF280C, ZNF285, ZNF326, ZNF394, ZNF398, ZNF41, ZNF410, ZNF433, ZNF460, ZNF479, ZNF510, ZNF517, ZNF536, ZNF541, ZNF543, ZNF567, ZNF571, ZNF586, ZNF623, ZNF658, ZNF660, ZNF664, ZNF687, ZNF70, ZNF700, ZNF71, ZNF710, ZNF726, ZNF728, ZNF738, ZNF804B, ZNF805, ZNF81, ZNF821, ZNF827, ZNF862, ZNF879, ZNF99, ZRANB1, ZSCAN29, ZSWIM5, ZYG11B
Column: 41586_2024_7806_MOESM8_ESM.xlsx-Fig_2m-Unnamed_2

Genes (1905): AAGAB, AAK1, ABCA1, ABCA9, ABCB8, ABCC5, ABHD1, ABHD5, ABLIM1, ACAD11, ACADVL, ACAP2, ACAP3, ACBD5, ACE2, ACIN1, ACKR1, ACOT2, ACOT7, ACSL4, ACSS2, ACTA1, ACTA2, ACTC1, ACTG2, ACTN2, ACTR1A, ACVR2A, ACVRL1, ACYP1, ADA, ADA2, ADAM10, ADAM12, ADAM17, ADAM23, ADAM33, ADAMTS1, ADAMTS10, ADAMTS14, ADAMTS5, ADAMTS9, ADAMTSL4, ADCY5, ADCYAP1, ADD2, ADD3, ADGRG1, ADGRG6, ADIPOQ, ADIPOR2, ADIRF, ADM5, ADNP2, ADORA2A, ADORA2B, ADSS1, AFG3L2, AGL, AGO3, AHCTF1, AHSP, AIF1, AIFM1, AIG1, AIMP2, AJM1, AK1, AKAP1, AKAP12, AKAP6, ALAS1, ALDH1A1, ALDH1A3, ALDH1B1, ALDH1L1, ALDH1L2, ALDH3B1, ALKBH7, ALOX5, ALPK1, ALS2CL, AMD1, AMDHD2, AMMECR1L, AMPD3, ANGPTL2, ANGPTL5, ANKMY1, ANKRD1, ANKRD13C, ANKRD2, ANKRD28, ANKRD36C, ANKS3, ANO1, ANO5, ANO6, ANXA1, AP1G2, AP1M1, AP3S1, AP5M1, APLP2, APOA1, APOBEC2, APOE, AQP7, ARF1, ARF6, ARFGAP2, ARG2, ARHGAP17, ARHGAP23, ARHGAP28, ARHGAP30, ARHGAP4, ARHGDIB, ARHGEF1, ARHGEF18, ARHGEF25, ARHGEF37, ARID5B, ARL11, ARL15, ARL2BP, ARL6IP1, ARL6IP4, ARL8A, ARPC2, ARPP19, ARRDC4, ASAH1, ASL, ASPG, ASPH, ATAD2, ATAD3A, ATF2, ATF6B, ATG12, ATG4D, ATG9A, ATM, ATOH8, ATOSA, ATOX1, ATP10A, ATP1A3, ATP1B2, ATP2A2, ATP2A3, ATP2B1, ATP2B4, ATP5F1D, ATP5MG, ATP6V0D1, ATP6V0E2, ATP6V1C1, ATPAF1, ATPSCKMT, ATRAID, ATXN7L2, AUP1, AZU1, B3GALNT1, B3GALT2, B4GALNT4, B4GALT2, BABAM2, BAG2, BAK1, BAMBI, BAZ1A, BAZ2A, BCAP31, BCAR3, BCKDK, BCL2L11, BCL3, BCL7C, BCR, BDKRB1, BDP1, BECN1, BEX3, BFAR, BHLHE41, BICC1, BLTP2, BMERB1, BMP4, BMP5, BMPER, BMPR2, BNC2, BNIP3, BNIP3L, BOD1, BPNT2, BPTF, BRD10, BRD2, BRD8, BRPF3, BSG, BTN3A2, BTN3A3, BTNL9, BUB1, C11orf65, C11orf96, C12orf75, C14orf132, C14orf180, C19orf47, C1QC, C1QTNF1, C1QTNF6, C1R, C1S, C1orf162, C1orf21, C1orf53, C2CD2, C3, C5orf46, C8orf33, C8orf82, C8orf88, CA1, CA2, CA4, CABLES1, CABP1, CACNA1C, CAD, CADPS2, CALCB, CALCOCO1, CALCOCO2, CALHM2, CALM2, CAMK2D, CAMP, CAND2, CAP1, CAP2, CAPN3, CAPN7, CARNMT1, CARNS1, CASQ2, CASZ1, CAV1, CAV2, CAVIN4, CBLB, CBLN1, CBX6, CC2D1A, CCDC102B, CCDC47, CCDC57, CCDC82, CCDC9B, CCHCR1, CCL19, CCL21, CCL22, CCL4, CCL4L2, CCL5, CCM2, CCM2L, CCN1, CCN4, CCNA2, CCNB1, CCNDBP1, CCNG2, CCPG1, CCRL2, CCSAP, CCT3, CCT5, CCT8, CD151, CD2, CD24, CD248, CD300A, CD36, CD37, CD4, CD40, CD52, CD63, CD74, CDC34, CDC42EP4, CDCA2, CDCA5, CDH19, CDH2, CDH6, CDK1, CDK10, CDK2AP2, CDK5RAP3, CDKN2D, CDKN3, CDT1, CEBPZ, CELSR1, CENPB, CENPI, CENPT, CENPW, CEP120, CEP250, CETN2, CFAP20, CFI, CFL2, CHCHD2, CHCHD3, CHCHD5, CHD7, CHI3L1, CHI3L2, CHPF, CHRDL1, CHRNB1, CHST1, CHST9, CIAO1, CIAPIN1, CIB1, CIB2, CIDEC, CIMAP1B, CITED4, CKM, CKS1B, CLASP1, CLCN4, CLDN10, CLDN15, CLEC11A, CLIC1, CLIC2, CLIC3, CLIC4, CLK1, CLU, CMKLR2, CMPK2, CMTM6, CMTM7, CMTM8, CNIH1, CNN3, CNNM2, CNOT11, CNOT8, COG6, COL10A1, COL15A1, COL16A1, COL1A1, COL23A1, COL4A2, COL5A1, COMP, COPS4, COQ10B, COQ8A, CORO1A, COX10, COX16, COX6C, COX7C, CPEB4, CPNE5, CPT1C, CRABP2, CREB3, CREG1, CRIP1, CRIP2, CROCC, CRTC1, CRYAB, CRYBG1, CRYBG3, CSGALNACT1, CSNK1A1, CSNK1G1, CSNK2A1, CSNK2A2, CST7, CSTF1, CTC1, CTDSPL, CTNNAL1, CTNND2, CTSC, CTSG, CTSH, CTTN, CUL2, CXCL10, CXCL12, CXCL8, CXCL9, CXXC1, CXXC5, CYB561, CYCS, CYP1A1, CYP2J2, CYP4V2, CYS1, CYSTM1, CYTH4, DAAM1, DAB2IP, DACT1, DACT3, DAD1, DAPK1, DAPK3, DARS1, DAZAP2, DBP, DCAF8, DCHS1, DCN, DCP1A, DCP2, DCUN1D2, DDR1, DDR2, DDX1, DDX42, DDX5, DEDD2, DEFA3, DEK, DENND2D, DENND3, DENND5B, DENND6A, DEPDC1B, DES, DGAT1, DGAT2, DGKD, DGKG, DGLUCY, DHH, DHODH, DHRS11, DHRS12, DHRS7B, DHX16, DHX40, DIAPH2, DIO2, DIP2C, DIRAS1, DIS3, DKK2, DLG1, DLL4, DMAC1, DMD, DMTN, DMXL2, DNAAF9, DNAJA1, DNAJA3, DNAJB4, DNAJB6, DNAJC1, DNM1, DNMT3A, DOK2, DOK7, DOP1A, DPH7, DPP3, DPP7, DPYD, DPYSL4, DRAM1, DRC11, DSC2, DSE, DUSP23, DUSP6, DYNLT5, DYRK1B, E2F1, EAF1, EBF4, ECHDC2, ECI1, ECSCR, EDF1, EEF1A2, EEF2, EGR2, EGR4, EHD4, EIF1B, EIF2AK4, EIF3D, EIF3L, EIF4A2, EIF4E2, EIF4EBP1, ELAC2, ELANE, ELF1, ELFN1, ELK3, ELMO2, ELOVL1, ELP3, EMC1, EMC10, ENAH, ENO3, ENOSF1, ENPEP, ENPP1, ENPP2, ENPP4, ENSA, ENY2, EOGT, EPB41L2, EPHX1, ERF, ERGIC2, ERICH5, ERRFI1, ESAM, EVI2A, EVI2B, EXOC6B, EXOC8, EYA2, EZH1, EZR, F2RL3, F8, FAABTP, FADS2, FADS3, FAM107A, FAM107B, FAM110A, FAM114A1, FAM120AOS, FAM131A, FAM13A, FAM171A1, FAM174B, FAM174C, FAM193B, FAM199X, FAM20C, FAM228B, FAM3C, FAM50A, FAM91A1, FAM9C, FAT4, FAXDC2, FBLN5, FBXL22, FBXL6, FBXL8, FBXO11, FBXO34, FBXO40, FBXW11, FBXW4, FCGR2B, FCN1, FEM1A, FEM1C, FER, FGFR1, FGGY, FGL2, FGR, FHL5, FHOD1, FIBCD1, FITM1, FITM2, FKBP1B, FKBP3, FKBP8, FLNC, FLT4, FMNL1, FMO3, FNBP1, FNBP1L, FNDC1, FNIP2, FOS, FOSB, FOXM1, FOXN2, FOXN3, FOXO3, FOXO4, FOXS1, FRMD3, FRMD5, FRZB, FUNDC2, FUT4, FYCO1, FYN, G2E3, GADD45A, GALK1, GALNT1, GALNT16, GALNT17, GALNT18, GALNT7, GAMT, GASK1B, GATAD2A, GCHFR, GCNT1, GDF15, GEM, GGH, GIGYF1, GIMAP6, GIMAP7, GINS2, GJA5, GJC1, GLDN, GLG1, GLI3, GLIS1, GLIS2, GLRB, GLT8D1, GLT8D2, GLYR1, GMDS, GMPS, GNAS, GNS, GOLGA3, GOLGA8A, GOLGA8N, GPAT3, GPC4, GPCPD1, GPD1, GPD1L, GPIHBP1, GPR155, GPR176, GPR183, GPR22, GPR34, GPR83, GPX3, GPX4, GPX7, GPX8, GRAMD1B, GRAPL, GRID1, GRIN2C, GRPEL1, GSC, GSDME, GSPT1, GSTO1, GUK1, GYS1, H2AJ, H2AX, H4C3, H6PD, HABP4, HAGH, HAND1, HAND2, HAPLN1, HAVCR2, HBA1, HBA2, HBB, HBD, HBEGF, HBM, HCN2, HCN4, HCST, HDAC5, HDAC9, HDLBP, HDX, HEATR5A, HEBP1, HECA, HELLS, HEMK1, HERC4, HES4, HEXB, HEY2, HEYL, HHATL, HIF3A, HIGD1A, HIGD2A, HIP1, HIP1R, HLA-DPB1, HLA-DRB5, HLF, HMBS, HMCN1, HMGCR, HMGCS1, HMOX1, HMOX2, HNRNPA0, HNRNPA1, HNRNPK, HNRNPM, HNRNPU, HOMER1, HOOK2, HOPX, HPS4, HRCT1, HRH2, HSBP1L1, HSD17B2, HSPA12B, HSPA1A, HSPA1B, HSPA2, HSPA9, HSPB1, HSPB2, HSPB7, HSPD1, HTRA3, HTT, HVCN1, HYAL2, ID1, ID2, ID3, IDH3A, IFI27, IFI27L1, IFI27L2, IFIH1, IFIT1, IFIT3, IFIT5, IFITM1, IFITM10, IFT80, IGFBP5, IGSF8, IL10RA, IL32, INHA, INPP5D, IP6K2, IP6K3, IPO4, IQGAP2, IRAG1, IRAK1, IRAK3, IRF7, IRS1, IRX3, ISCA1, ISYNA1, ITGA10, ITGA6, ITGA8, ITGAM, ITGB1, ITGB2, ITGB5, ITGB8, ITIH3, ITIH4, ITM2B, ITPKC, ITPRID2, ITSN1, JAG1, JAG2, JAK3, JAM2, JCHAIN, JPH1, JPH2, JUNB, JUP, KANK1, KANK3, KAZN, KCNJ2, KCNJ5, KCNJ8, KCNK6, KCNMA1, KCTD12, KCTD6, KDM5B, KDM6B, KHDC4, KIAA0232, KIAA2013, KIF1B, KIF1C, KIF21A, KIF3C, KIF5B, KIFBP, KIRREL1, KIT, KLF13, KLF2, KLF6, KLF7, KLHL21, KLHL31, KLHL7, KLHL9, KLRB1, KNOP1, KPNA4, KPNA6, KPNB1, KRT18, KRT7, KSR1, LACTB2, LAMA3, LAMA5, LAMB3, LAMC2, LAMP3, LANCL1, LAP3, LAPTM4A, LAPTM5, LARP1, LARP7, LBH, LBP, LCAT, LCN2, LCP1, LDAF1, LDB2, LDOC1, LETM1, LGALS3BP, LGI2, LGI4, LHFPL6, LHPP, LHX6, LILRA2, LILRB2, LILRB5, LIMA1, LIMCH1, LIMD2, LIME1, LIX1L, LMAN1, LMAN1L, LMNB2, LMO7, LMOD1, LMOD3, LOX, LPAR1, LPCAT1, LPIN1, LPP, LRATD2, LRFN3, LRP11, LRP6, LRRC2, LRRC20, LRRC45, LRRK2, LRSAM1, LSM10, LSM6, LST1, LTC4S, LTF, LUC7L3, LUM, LY6H, LY75, LY96, LYAR, LYL1, LYPD1, LYPLA2, LYRM1, LYVE1, LYZ, MAB21L1, MACROD1, MAF, MAF1, MAFB, MAGED1, MAGEH1, MAGI1, MALSU1, MAN2B1, MAN2C1, MANBA, MAOA, MAOB, MAP1A, MAP1LC3A, MAP1LC3B, MAP2K1, MAP3K7CL, MAP4, MAP9, MAPK12, MAPK3, MAPRE1, MAPRE3, MARCKS, MARVELD1, MATN2, MB, MBD3, MBIP, MBTPS1, MBTPS2, MCCC2, MCM2, MCM3, MCM4, MCTP1, MCTS1, MCU, MCUB, MDK, MDM2, ME1, ME2, MEA1, MECOM, MED13L, MED25, MEF2A, MELTF, MET, MEX3B, MEX3C, MFAP4, MFN1, MGAT5, MGP, MGST3, MICA, MICALL2, MICOS10, MIER1, MIF, MIGA1, MIPEP, MLLT1, MLYCD, MMADHC, MMP23B, MMP9, MMRN1, MMRN2, MOB2, MOB4, MOV10, MPG, MPO, MPP3, MRAS, MRGPRF, MRPL15, MRPL16, MRPL20, MRPL33, MRPL41, MRPL51, MRPL57, MRPL58, MRPS25, MRS2, MSC, MSI2, MSRB1, MT-ATP6, MT-CO1, MT-ND3, MT-ND4L, MT-ND5, MT-ND6, MT1E, MT1G, MTFP1, MTHFD1, MTMR14, MTO1, MTUS2, MTX2, MUSTN1, MX1, MXD3, MXRA7, MYBBP1A, MYBPC3, MYCBP, MYD88, MYH11, MYH14, MYH6, MYH7, MYL12A, MYL2, MYL3, MYL7, MYL9, MYLIP, MYLK, MYLK3, MYO1B, MYO1C, MYO1E, MYO9A, MYOCD, MYOM2, MYOM3, MYSM1, MZB1, MZF1, N4BP2L1, N4BP3, NABP1, NADK2, NAP1L2, NAPRT, NAV1, NAV2, NBEA, NBL1, NCAM1, NCEH1, NCF1, NCKAP1L, NCOA7, NCOR2, NDN, NDRG1, NDUFA1, NDUFA10, NDUFA5, NDUFA6, NDUFA7, NDUFAF1, NDUFAF4, NDUFAF8, NDUFB1, NDUFB11, NDUFB3, NDUFB5, NDUFB6, NDUFC2, NDUFS2, NDUFS6, NECAB3, NEDD8, NEK5, NEK7, NELFE, NENF, NES, NEURL2, NEURL4, NFASC, NFATC2IP, NFATC4, NFE2L3, NFIC, NFKB2, NFKBIL1, NFKBIZ, NFYC, NGRN, NHLRC2, NHSL2, NIBAN1, NID1, NID2, NINJ1, NIPAL3, NKTR, NLGN4X, NLRC5, NME6, NMI, NMRK1, NOL6, NOMO1, NOTCH2, NPB, NPC1, NPEPPS, NPPA, NPPB, NPR1, NPTN, NPTX2, NQO1, NR1D2, NR4A1, NRDC, NRIP1, NRK, NRN1, NRP1, NSFL1C, NSRP1, NSUN5, NT5DC3, NUAK1, NUBP2, NUCB1, NUDT4, NUDT6, NUDT7, NUF2, NUP214, NUTF2, NXNL2, OAS1, OAS2, OAS3, OAT, OGDH, OGFRL1, OLFM4, OLFML2A, OLFML2B, OPA1, OPTN, OSBPL10, OSBPL7, OSTC, OTOA, OTULINL, OXCT1, OXER1, P2RX5, P4HA3, PA2G4, PABIR2, PACSIN2, PAFAH1B2, PAG1, PAGR1, PALLD, PANK2, PAQR3, PARM1, PARP10, PARP9, PARVG, PATJ, PBK, PBX1, PBX3, PCDH1, PCDH7, PCDHGB7, PCED1A, PCGF1, PCNA, PCOLCE, PCSK5, PCSK6, PDAP1, PDCD5, PDE1B, PDE2A, PDE4D, PDGFA, PDGFB, PDIA4, PDK4, PDLIM3, PDLIM4, PDLIM5, PDLIM7, PDXK, PDXP, PEBP4, PELI1, PELO, PENK, PER1, PER2, PER3, PES1, PGLYRP1, PHACTR2, PHF1, PHF21A, PHF3, PHPT1, PHYH, PHYHIP, PHYKPL, PI16, PID1, PIEZO1, PIK3C3, PIK3R4, PIK3R6, PIMREG, PIN1, PIN4, PIP5K1C, PITRM1, PKM, PKN1, PKN2, PKP1, PKP2, PLA2G2A, PLA2R1, PLCE1, PLCG2, PLCL1, PLCXD3, PLD2, PLEKHA2, PLEKHA7, PLEKHG5, PLEKHO1, PLIN1, PLIN3, PLK1, PLLP, PLN, PLP1, PLPP1, PLPP4, PLSCR1, PLTP, PLXDC1, PLXNA3, PML, PMM1, PMP22, PNCK, PNMA8A, PNPLA6, PNRC1, PODNL1, PODXL2, POF1B, POLR1D, POLR2A, POLR3C, POP7, POPDC2, PORCN, PPDPF, PPHLN1, PPIL2, PPM1D, PPM1F, PPM1H, PPM1L, PPP1R12A, PPP1R16A, PPP1R1A, PPP1R1C, PPP1R37, PPP2R3B, PPP3CB, PPT1, PRADC1, PRAF2, PRC1, PREX1, PRG2, PRG4, PRICKLE1, PRICKLE2, PRKAA2, PRKAG2, PRKAR1B, PRKX, PRMT5, PROX1, PRPF3, PRR23A, PRRC1, PRRC2C, PRSS23, PRSS35, PRTN3, PSMB4, PSMB6, PSMD1, PSMD14, PSME2, PTAR1, PTBP1, PTCD3, PTEN, PTMA, PTPN2, PTPN6, PTPRC, PTPRN, PTTG1, PTX3, PURB, PVR, PXDC1, PXK, PYGM, QDPR, QRICH1, RAB11B, RAB13, RAB14, RAB15, RAB31, RAB6A, RAB8B, RAB9B, RABGEF1, RABL2B, RAD50, RANBP6, RAP1B, RAP2C, RAPGEF3, RAPGEF5, RASD1, RASD2, RASGRP2, RASIP1, RAVER1, RBFA, RBFOX1, RBL1, RBM3, RBM42, RBM7, RBM8A, RBP1, RCC2, RCOR1, RCOR2, RDH5, REEP3, RELB, REM1, RETN, RETREG3, REV1, REV3L, REX1BD, RFLNB, RFNG, RGS1, RGS6, RHEB, RHOBTB2, RHOBTB3, RHOD, RHOG, RIC3, RIC8A, RIGI, RIT1, RMI2, RMND5A, RNASE6, RNASEK, RNF115, RNF121, RNF125, RNF135, RNF14, RNF152, RNF169, RNF19A, RNMT, ROBO3, ROR2, RPL13A, RPL17, RPL36AL, RPL39L, RPL3L, RPL8, RPLP1, RPRD1B, RPRD2, RPS13, RPS17, RPS26, RPS3A, RPS6KC1, RPS8, RPSA, RRAS2, RRM2, RSAD2, RSBN1, RSRC1, RTL8A, RTL8C, RUNX1, RUSC2, RUSF1, RUVBL2, RWDD1, RWDD2B, RWDD3, RXRA, RYR2, S100A11, S100A12, S100A13, S100A8, S100A9, S100B, S1PR3, SAA1, SAA2, SACK1D, SAE1, SALL2, SAMD12, SAMHD1, SAMSN1, SAMTOR, SAR1B, SARAF, SASH1, SC5D, SCAMP4, SCARA3, SCARA5, SCD, SCD5, SCN4B, SCNN1D, SCP2, SDCBP, SDF4, SEC14L1, SEC22B, SEC23A, SEC24B, SEL1L, SEL1L3, SELENOF, SELENOH, SEMA3A, SEMA3B, SEMA3C, SEMA4G, SEMA5B, SEMA6A, SENP6, SEPTIN1, SEPTIN4, SEPTIN6, SERPINA3, SERPING1, SERPINH1, SERPINI1, SETBP1, SETDB2, SFRP2, SFTPD, SGTA, SH3RF2, SHISA5, SHOX2, SIGIRR, SIK2, SIRT2, SIT1, SKA1, SKAP2, SLAMF8, SLC11A1, SLC12A4, SLC12A6, SLC12A7, SLC12A8, SLC16A7, SLC17A9, SLC1A3, SLC1A5, SLC20A2, SLC25A28, SLC25A32, SLC25A38, SLC25A4, SLC25A41, SLC25A43, SLC29A3, SLC2A1, SLC2A10, SLC2A4, SLC30A3, SLC33A2, SLC35E3, SLC35G1, SLC36A4, SLC39A7, SLC40A1, SLC41A1, SLC43A3, SLC46A3, SLC4A1, SLC52A3, SLC5A1, SLC7A2, SLC7A6, SLCO2A1, SLCO3A1, SLCO5A1, SLIT2, SLPI, SMAD9, SMAP2, SMARCC2, SMCO4, SMOC2, SMPX, SMYD1, SMYD3, SMYD5, SNAI1, SNED1, SNTA1, SOBP, SOCS2, SOCS3, SOD3, SON, SP100, SPAG4, SPAG7, SPARCL1, SPCS2, SPCS3, SPEN, SPG21, SPHK1, SPIN1, SPINT2, SPN, SPOCD1, SPON2, SPP1, SPSB1, SPTBN1, SPTY2D1, SREK1, SRF, SRGAP2, SRP9, SRPX, SRPX2, SRSF11, SRSF6, SRSF9, SSBP3, SSR4, ST13, ST14, ST3GAL1, ST3GAL6, STARD7, STARD9, STAT2, STC1, STEAP1, STK39, STRADB, STT3A, STXBP5, STYXL1, SULF1, SUMF2, SUMO2, SVEP1, SYCE1L, SYDE2, SYF2, SYK, SYN1, SYNC, SYNE1, SYNM, SYNPO2, SYNPO2L, SYPL1, SZRD1, TACC2, TACC3, TAF1C, TAF1D, TAGLN, TANC1, TAPBPL, TBCA, TBX1, TBX18, TBX6, TBXAS1, TCAP, TCEAL1, TCF19, TCF4, TCF7L1, TCIM, TECRL, TEK, TENM2, TENM4, TERF2IP, TEX261, TFEB, TFF3, TFPI2, TFPT, TFRC, TGFBR2, TGIF1, TGM2, THAP12, THAP7, THBD, THOC1, THSD4, TIGAR, TIMM17A, TIMM21, TIMMDC1, TIMP3, TIMP4, TINF2, TIPE1, TK1, TLCD5, TLE4, TLN1, TMBIM4, TMBIM6, TMED10, TMED9, TMEM100, TMEM121, TMEM123, TMEM129, TMEM132A, TMEM165, TMEM182, TMEM184B, TMEM243, TMEM245, TMEM255B, TMEM258, TMEM263, TMEM37, TMEM45A, TMEM60, TMEM67, TMEM91, TMOD3, TMSB15A, TMUB2, TMX3, TNFAIP2, TNFAIP6, TNFAIP8, TNFRSF14, TNFRSF18, TNFRSF1A, TNFRSF1B, TNFRSF25, TNFRSF4, TNIP1, TNK2, TNNC1, TNNI1, TNNI3K, TNNT1, TNNT2, TNNT3, TNRC18, TNRC6C, TNS1, TNXB, TOB1, TOMM40L, TOMM5, TOMM7, TOPORS, TOR1AIP1, TPM1, TPPP3, TPSB2, TPST1, TRAF1, TRAM2, TRAPPC13, TRAPPC2L, TRIB1, TRIM22, TRIM38, TRIM4, TRIM54, TRIOBP, TRIP11, TRMT112, TRMT5, TRO, TRPM4, TRPV2, TRPV4, TSC22D1, TSFM, TSLP, TSN, TSPAN5, TST, TTLL12, TTLL3, TTN, TUBA1A, TUBB2A, TUBB4B, TUT4, TWF1, TWIST1, TXNDC17, TXNIP, TYROBP, UBA52, UBAC1, UBALD1, UBC, UBE2C, UBE2D2, UBE2J1, UBE2QL1, UBE2T, UBR4, UBTD2, UGCG, UGGT2, UQCC1, UQCRB, UQCRFS1, USE1, USP13, USP15, USP25, USP28, USP5, USP7, UTRN, VAMP8, VBP1, VCAN, VCL, VDAC2, VDAC3, VEGFA, VEGFC, VLDLR, VMP1, VPS13A, VPS13D, VPS26A, VRK3, VSIG2, VSNL1, VSTM2L, VWF, WAS, WASHC4, WBP1, WDR13, WDR43, WDR5B, WDR74, WDR76, WDR77, WDR82, WFDC1, WFS1, WIPF1, WIPI1, WSB2, WTIP, XIAP, XIRP2, XPNPEP1, XPO1, XPO4, XTBD1, YIF1A, YIPF3, YIPF5, YPEL3, YWHAQ, ZBTB17, ZC3H4, ZC3H6, ZCCHC7, ZDHHC11, ZDHHC13, ZDHHC2, ZDHHC21, ZFP36L2, ZFTRAF1, ZHX1, ZHX2, ZMIZ1, ZMYM5, ZNF12, ZNF121, ZNF133, ZNF148, ZNF189, ZNF207, ZNF22, ZNF266, ZNF274, ZNF384, ZNF395, ZNF467, ZNF511, ZNF512B, ZNF516, ZNF528, ZNF578, ZNF580, ZNF626, ZNF655, ZNF674, ZNF687, ZNF688, ZNF703, ZNF774, ZNF775, ZNF783, ZNF8, ZNF835, ZNF845, ZNF865, ZP1
Column: 41586_2024_7806_MOESM8_ESM.xlsx-Fig_2m-Unnamed_7

Paper: PMC11374671
